Gene lists read by software from the paper's tables and supplementary files (Rummagene). Names were converted to human gene symbols, whatever the organism studied; row order is not kept.

Genes (241): A2M, ACBD6, ACTB, AKT2, ALAS1, ALB, ALG8, ALKBH2, ANP32E, AP4B1, AP5Z1, APC, ARFIP2, ARHGAP5, ARHGEF16, ARID2, ARIH1, ARMC1, ASH1L, ATF2, ATP11C, ATP2B4, AVEN, BAIAP2L2, BLVRA, BLVRB, BMPR2, BPNT1, BSDC1, BSG, BTF3, C10orf88, C17orf75, C3orf38, C6orf47, C9, CAMKK2, CAV2, CCDC137, CCDC97, CD40, CDC45, CDK2, CDKN2B, CENPF, CENPM, CGGBP1, CHD2, CISD2, CLPTM1L, CMPK1, CNBP, COXFA4, CTDSP1, CTSS, CTU2, CUX1, DAG1, DAP, DCTPP1, DDAH2, DMAC1, DTWD2, DTX3L, ECD, EEF1AKMT2, EHD2, EIF3G, EIF4A1, ELL, EPHB2, ESCO1, ESRRA, EXOC6B, EXT2, FAR1, FHAD1, FOXC2, FRMD4A, FUCA1, FUCA2, GINS4, GJA1, GNL3L, GOLPH3L, GPRASP2, GTF2E2, H1-3, HAUS5, HBB, HDDC2, HELLS, HFE, HGFAC, ID1, IL1RAP, IPO8, IRF2BP1, KIF20A, KIF2C, KIF4A, KNOP1, KPNA2, KRT16, LCN2, LIMD2, LIPT1, LMF2, LOXL2, LRRC42, MAGED1, METTL15, METTL2B, MICOS13, MKNK1, MMAB, MPG, MPP1, MRPL18, MRPL40, MRPS18A, MRPS6, MT-ND6, MTMR14, MTMR9, MYO10, NCOR2, NFIB, NOSIP, NUDT21, NVL, OBSL1, PABPC1, PANX1, PARD3, PBRM1, PCK2, PCLAF, PCLO, PCNA, PIK3CD, PIN1, PKNOX1, PLGRKT, PNKD, POFUT4, POLR2I, POLR2J, POLR2K, PPME1, PRKAB2, PSMD9, PZP, RAB11FIP5, RAB15, RACGAP1, RALB, RALY, RANBP3, RBL1, RBM22, RBM3, REEP5, REPS1, RHOB, RIOK3, RIOX1, RPL4, RPS16, RPS7, RPUSD2, RRAS, RRP15, SCAF1, SCAMP2, SCO1, SELENOM, SFSWAP, SHANK2, SLC25A40, SLC27A1, SLFN5, SMPDL3B, SMTN, SNF8, SNTA1, SORBS1, SPDL1, SPTBN1, SRBD1, SRSF3, SSU72, ST6GALNAC4, STARD3, SURF1, TARBP1, TCERG1, TFDP1, TGFBRAP1, TK1, TMEM192, TNFAIP2, TNRC6A, TRAPPC12, TRIM4, TRIML2, TRMT2A, TSPAN9, TSTD1, TUBAL3, TYMS, U2AF1, UBA5, UBE2C, UBL7, UCK2, UHRF1, UQCR10, USP1, USP11, USP22, UTP23, VAMP3, VEZT, WASHC1, XPC, XRCC1, YY1, ZBTB33, ZC3H14, ZFYVE1, ZFYVE19, ZHX1, ZMYND11, ZNF185, ZNF217, ZNF22, ZNF462, ZNF483, ZNF614, ZNF706
Column: Table_1.xlsx-Sheet1-Unnamed_2

Genes (193): A2M, ACBD6, ACTB, AKT2, ALAS1, ALB, ALG8, ANP32E, AP5Z1, ARHGAP5, ARHGEF16, ARID2, ARIH1, ARMC1, ASH1L, ATF2, ATP11C, ATP2B4, AVEN, BAIAP2L2, BLVRA, BLVRB, BMPR2, BSDC1, BSG, BTF3, C17orf75, C3orf38, CAV2, CCDC137, CCDC97, CD40, CDC45, CDK2, CENPF, CENPM, CGGBP1, CHD2, CISD2, CLPTM1L, CMPK1, CNBP, COXFA4, CTDSP1, CTSS, CTU2, CUX1, DAG1, DAP, DCTPP1, DDAH2, DMAC1, DTX3L, ECD, EHD2, EIF3G, EIF4A1, EPHB2, ESCO1, ESRRA, EXOC6B, EXT2, FAR1, FHAD1, FOXC2, FUCA1, FUCA2, GINS4, GJA1, GNL3L, H1-3, HAUS5, HBB, HELLS, HFE, HGFAC, IPO8, IRF2BP1, KIF20A, KIF2C, KIF4A, KPNA2, KRT16, LCN2, LIMD2, LMF2, LOXL2, LRRC42, METTL15, MICOS13, MKNK1, MMAB, MPG, MPP1, MRPL18, MRPL40, MRPS18A, MRPS6, MT-ND6, MTMR14, MTMR9, MYO10, NOSIP, NUDT21, NVL, PANX1, PARD3, PBRM1, PCK2, PCLO, PCNA, PIK3CD, PIN1, PKNOX1, PNKD, POLR2I, POLR2J, PPME1, PRKAB2, PSMD9, RAB11FIP5, RACGAP1, RALB, RALY, RANBP3, RBL1, RBM22, RBM3, REEP5, REPS1, RHOB, RIOK3, RIOX1, RPL4, RPS16, RPS7, RPUSD2, RRAS, RRP15, SCAF1, SCAMP2, SCO1, SFSWAP, SHANK2, SLC25A40, SLC27A1, SLFN5, SMPDL3B, SMTN, SNF8, SORBS1, SPDL1, SPTBN1, SRBD1, SRSF3, SSU72, STARD3, SURF1, TARBP1, TCERG1, TGFBRAP1, TK1, TMEM192, TNFAIP2, TRAPPC12, TRIM4, TRIML2, TRMT2A, TSTD1, TUBAL3, TYMS, U2AF1, UBA5, UBE2C, UBL7, UCK2, UHRF1, UQCR10, USP11, UTP23, VAMP3, VEZT, WASHC1, XPC, XRCC1, YY1, ZFYVE1, ZFYVE19, ZHX1, ZMYND11, ZNF185, ZNF614, ZNF706
Column: Table_2.xlsx-Sheet1-Unnamed_2

Paper: PMC11196785
